Paper: PMC11730849
Source: Rummagene, which extracts columns of genes from supplementary tables. Genes are given as human symbols even where the study used another organism, and not in the table's order.

Column: 40168_2024_2004_MOESM1_ESM.docx-5-Gene_Symbol
Genes (47): KCNH4, LPL, SPP1, SLC1A7, MMP12, MMP9, CHIT1, CAPG, MPO, ADAMDEC1, TREM2, TINCR, ADTRP, SPATA21, PPP1R3G, SLITRK3, AKR1B10, MMP28, PHLDA3, TENM3, ERBB4, ELANE, ART5, COL1A1, FNDC1, COL21A1, DHRS9, STMN2, CXCL8, TTC9, IL32, SLC23A3, FLNC, HS3ST2, RPS6KL1, ATP6V0D2, BOLA2B, IGFBP2, BCAT1, TRIM31, FAM9B, FABP4, DUSP8, KCNJ5, FABP5, CIDEC, TNFRSF12A

Column: 40168_2024_2004_MOESM1_ESM.docx-8-Gene_Symbol
Genes (67): LMCD1, EFEMP1, EPCAM, ALDH1A3, COL28A1, LUM, SOX9, AEN, IFI44L, CBLN4, PDGFRA, CLDN10, ALKAL2, LXN, EPHA3, LTBP2, MOXD1, KDM5D, DDX3Y, C7, THBS2, SPATA21, HYDIN, SAMD11, MDK, CCDC80, ADAMTSL2, VWF, GLI2, ZFY, CXCL6, ISG20, STMN2, AEBP1, CCL21, THY1, COL1A2, PDLIM3, LAMC3, UTY, ITGBL1, USP9Y, KRT7, MGP, MMP2, FMOD, ISLR, EIF1AY, VIL1, AJAP1, RPS4Y1, GPC3, FBLN5, CLSTN2, LAMA2, PTGDS, SOD3, NLGN4Y, DIPK2B, PHLDA3, COL1A1, MFAP4, PODN, GPAT3, TNFRSF12A, PLCXD3, DPT

Column: 40168_2024_2004_MOESM2_ESM.xlsx-Sheet1-DEG
Genes (82): PDGFRA, SLITRK3, ISLR, EPHA3, FABP5, CCL21, THY1, TENM3, HS3ST2, FAM9B, BCAT1, ADAMDEC1, EPCAM, COL1A1, CHIT1, TRIM31, SPATA21, SOD3, FMOD, IGFBP2, PPP1R3G, LTBP2, FNDC1, FABP4, GPAT3, SAMD11, DIPK2B, FBLN5, COL28A1, MFAP4, C7, ERBB4, STMN2, ELANE, LAMC3, LAMA2, TNFRSF12A, THBS2, PHLDA3, LPL, DHRS9, CCDC80, MMP12, ADTRP, MPO, ADAMTSL2, COL21A1, MMP28, PDLIM3, PTGDS, AEBP1, CAPG, TINCR, DUSP8, KCNJ5, CXCL6, MDK, SLC1A7, DPT, AJAP1, HYDIN, TREM2, KCNH4, MOXD1, ALKAL2, COL1A2, CIDEC, ALDH1A3, MMP9, VWF, VIL1, IL32, CXCL8, MMP2, AEN, LUM, SLC23A3, RPS6KL1, BOLA2B, ATP6V0D2, CLSTN2, SPP1
